Paper: PMC11394263
Source: Rummagene, which extracts columns of genes from supplementary tables. Genes are given as human symbols even where the study used another organism, and not in the table's order.

Column: cancers-16-02966.nxml-Table_3-Subtype
Genes (7): TET2, CDKN2A, ATM, EGFR, KIT, DNMT3A, TP53
